Paper: PMC12426734
Gene lists read by software from the paper's tables and supplementary files (Rummagene). Names were converted to human gene symbols, whatever the organism studied; row order is not kept.

Column: or-54-05-08982.nxml-Table_I-Gene_name
Genes (17): APP, SLC43A1, ASS1, CEBPE, CFTR, ANXA1, ZNF462, TMEM236, CYSLTR2, SLC7A11, IZUMO4, PHEX, SPART, CHAC1, GAB2, TENT5C, ATF5

Column: or-54-05-08982.nxml-Table_II-Gene_name
Genes (19): IGLL1, NKAIN4, ASS1, PCK2, VEGFA, ATF5, CYSLTR2, ANXA1, VLDLR, CEBPB, ATP9A, SLC7A11, GIMAP6, CHAC1, GBP4, GAB2, PREX2, DNAJA1, TRIM22
